Paper: PMC10716008
Source: Rummagene, which extracts columns of genes from supplementary tables. Genes are given as human symbols even where the study used another organism, and not in the table's order.

Column: main.nxml--Nearest_gene
Caption: in an intron of PEBP4, was found to be potentially expanded to 5 cells (**Table 3**)  Top clonal expansions in PC1EGR3AKAP13MBD2FGFR1OPTJP2PARVB
Genes (5): ENTREP1, SULT4A1, RPS6KA2, SV2B, PEBP4

Column: main.nxml--Nearest_oncogene
Caption: in an intron of PEBP4, was found to be potentially expanded to 5 cells (**Table 3**)  Top clonal expansions in PC1EGR3AKAP13MBD2FGFR1OPTJP2PARVB
Genes (6): TJP2, PARVB, MBD2, EGR3, AKAP13, CEP43

Column: mmc2.xlsx-All_PC9_Integrations-Closest_Gene
Caption: In the 9 samples from PC9, 41 distinct integration events were detected (**Table S2**)  Table S2. All PC9 integration data
Genes (31): CAMSAP2, NINJ2, HCRTR2, EIF2AK4, FYCO1, NXPE2, ARL5A, NRP1, TNFRSF19, MROH5, CSMD1, USP22, STARD13, MYO16, CDH2, CDH10, USP18, APOO, TMEM108, PPP2R1B, PRKCA, TRIM63, UBR1, MAP3K7, MTFMT, SRP19, DPP10, SPATA9, PRR3, SKA1, TESK2

Column: mmc2.xlsx-All_PC9_Integrations-Closest_Oncogene
Caption: In the 9 samples from PC9, 41 distinct integration events were detected (**Table S2**)  Table S2. All PC9 integration data
Genes (36): CD52, FGF9, KIF14, NPM1, USP3, DST, NACA, CDH10, CCR9, COL11A1, MAPK4, MPPE1, MMP11, HSP90AA1, TNFSF13B, RAD52, PSCA, EEF1A1, SSBP3, MCPH1, BUB1B, TNFRSF13B, CRYAB, CTTN, MUTYH, STARD13, LNPEP, COL1A1, AXIN2, S100A10, BID, HLTF, CKS1B, ST13, MAP3K7, NNMT

Column: mmc3.xlsx-All_PC1_Integrations-Closest_Gene
Caption: from the control dog PC1, there were 212 distinct integration events detected (Figure 5A; **Table S3**)  Table S3. All PC1 integration data
Genes (166): SKA1, TIMM17B, TAFA5, ADAMTS3, SLC35G2, ENTREP1, ACO1, NMUR1, PCDH9, SEMA3D, KCNMB3, SLC38A4, BCHE, MEI4, EBF3, ZNF407, RPS6KA2, HECTD1, PCDH17, CCDC102B, EML4, VANGL1, ZC3H7B, RPRD1A, ATP1A2, MLPH, ALDH8A1, DELE1, GRHL3, MGAT1, EXOC6B, SMARCA1, RIN2, SMIM26, BEND2, SUN3, CDH8, FRMD6, ZNF362, FAM184A, RFX6, CNTN6, CPSF2, CDH13, SFR1, ALDH2, HMOX2, LRRC7, CCDC178, CFTR, SV2B, ILRUN, GRIK2, PIK3AP1, ADCY2, CALD1, C12orf75, INTS8, ALB, PLXNB3, COX8A, CCDC91, TSPAN7, CLDN10, FERMT1, STARD8, DIP2A, CELF4, USP25, PHKB, CHST9, ECE1, RSPO2, MLANA, OTOL1, KIF13A, ZCCHC10, ATM, TMEM132C, TRIB2, PIMREG, ATG5, NGF, SMUG1, TSPAN13, ST18, CHUK, SH2D5, IPO5, CHRM2, LYRM4, TMEM178B, FTL, TCFL5, SRP9, HDX, ZMYND8, APOO, PDCD7, FHIT, F11R, ZNF536, CNTNAP2, COL27A1, OLFM2, CRISP1, VIPR2, MYO1D, LRRTM4, CADM2, METTL15, PEBP4, TPCN2, PDGFA, GRAMD2B, FKBP5, LONRF2, PKHD1, GARRE1, BUD23, TBL2, NFIA, LARP6, CDC14A, ASAH2, NAB1, BZW2, GHITM, RNPC3, RFC1, ITPRIPL2, RPP25, F9, CCDC170, MLH1, MEST, RABGAP1L, M6PR, L3MBTL4, FCF1, IQGAP1, SWAP70, KRT36, ACVR1C, BACH2, TMED2, ATG4C, DAG1, OR51F2, CACNA1B, SULT4A1, PACSIN2, MEPCE, SLC44A1, TPBG, HEATR1, LYSET, HSPA9, NMBR, ENPP1, EPC2, FGFRL1, PIN4, UNC5D, CDH4, COPS8

Column: mmc3.xlsx-All_PC1_Integrations-Closest_Oncogene
Caption: from the control dog PC1, there were 212 distinct integration events detected (Figure 5A; **Table S3**)  Table S3. All PC1 integration data
Genes (178): ZMYND8, NRAS, FOXP1, PTK7, UNC79, TOB2, TJP2, SLC19A1, TFAP4, RASSF6, COL19A1, SGMS1, HOXC11, LEF1, SYDE1, PMS1, ATM, PRDM1, WNT2, FANCE, BCL7B, EPB41L3, KLHL10, NOD1, YES1, BACH2, RHOA, KAT14, MMP2, NFATC1, GADD45A, SUFU, PTN, TAL2, ABCC1, RANBP2, USF1, STAG1, SLC39A6, DSG2, TP53INP1, ALDH2, CNTN6, GLB1, PRKAR1A, CUL1, CREB3L2, MSI2, RABGAP1L, LYL1, EML4, CCNE1, IGSF8, EHMT1, TFAP2A, HDAC3, IDH1, PRKD1, RGS3, KLF3, LRRFIP1, PDE11A, MNX1, PKM, RACK1, REPS2, SWAP70, FHIT, BNIP3, TRIM33, PGGHG, GALNT5, EGFR, SKP1, FUT8, EEF1A1, RAN, MIF, SLC34A2, PIK3CA, PTMA, MAPK4, KPNA5, MYB, LRIG1, AFF3, NONO, PACSIN2, MECOM, ACVR2A, STRN, CDH11, MAPRE1, SLC38A2, MBD2, MACROD1, EEF1A2, RB1CC1, CDH13, HSPH1, DNMT1, SOX2, TRIP11, HTATIP2, TCTA, CCND1, ELF4, CDK4, HMGA1, RAP1GAP, E2F6, MLH1, PKHD1, CITED2, COL11A1, RAP2A, SRI, PTHLH, RSPO2, IER2, FRAT1, FAT1, TRIM62, PDGFA, SBNO1, SS18, AURKA, KIZ, MAP2K1, SDE2, STARD8, NRIP1, TOPORS, PIM2, IGFBP7, FXYD5, EIF4EBP1, PHIP, ESR1, SBDS, PRPS1, BRAF, FOXG1, PLAGL1, HDAC2, SET, EPHA7, AFF4, AKAP13, RRM1, PCNA, GAK, NPM1, CEP43, CDA, MAPK12, IL22RA1, HSPA9, PARVB, MARCHF3, RBM34, NIN, BCOR, L1CAM, PATJ, DEK, SS18L1, GOPC, CDK5R1, EGR3, RASA1, CRTC3, MCF2, SMAD2, M1AP, CYB5R4, DACH2, FGF12
